Paper: PMC4796315
Gene lists read by software from the paper's tables and supplementary files (Rummagene). Names were converted to human gene symbols, whatever the organism studied; row order is not kept.

Column: ncomms10982-s2.xlsx-Supplementary-data-1-Unnamed_1; ncomms10982.nxml--Gene_symbol
Caption: Supplementary Data 1The predicted sponge lncRNA and protein-coding gene pairwise regulations and their shared miRNAs/binding sites and correlation of expression in MSKCC and Mayo Clinic cohorts
Genes (16): CBL PIK3R1 ARID2 GATA2 CYLD BCL2 SMAD4 PDGFRA CDC73 CCND1 KLF4 PTEN AMER1 TET2 RUNX1 DNMT3A
